Paper: PMC6802852
Source: Rummagene, which extracts columns of genes from supplementary tables. Genes are given as human symbols even where the study used another organism, and not in the table's order.

Column: pbio.3000187.s014.xlsx-hub_genes-hub_gene_list
Caption: identified 240 hub genes based on the WGCNA measure of intramodular gene connectivity (kME; **S5 Table**)  Excel spreadsheet containing 240 hub genes and GO analysis of hub genes in the early, middle, and late module.GO, gene ontology.(XLSX)  Click here for additional data file
Genes (233): TNRC6A, LIN28A, ITGA3, AHNAK, TET1, COL1A2, CPM, ASXL1, SMARCC1, PXN, SORT1, FAT2, TIMP2, LGALS16, RPL8, MYO1B, SERPINH1, COL3A1, BZW1, MAN1A2, RPS6, PROM1, CALD1, CS, ESRRG, HIP1, NUDC, ALPP, RALGAPA2, ITGA5, CNN2, RPL27, ZNF395, HOPX, KRT23, HSPD1, FHDC1, CELSR1, TNFSF10, NAV1, CGB3, TUBA1A, VIM, CXADR, SLC43A2, RBMX, RPL37, HSP90AB1, RPS14, CGB5, RPL23, GALNT2, JAM3, SRP14, SLC6A8, CKAP4, CTNND1, KNL1, FSTL1, BNIP3L, TAPBP, COL5A1, CGB8, MDK, KPNA2, PGM1, C1QBP, RESF1, TTYH3, ERVV-1, ARLN, FAM162A, TFCP2L1, RPS20, LOXL2, SETD2, LYPD3, CLMP, NPEPPS, PFKFB4, SLC16A3, RBPMS, STON2, ETV4, DSG2, FSCN1, CCND1, S100A13, IMP4, IDH2, RPL36, HMGN1, SPTBN1, HMGB1, BTF3, THBS1, RPL31, TANC2, RPL38, RPL7, CDH1, UBASH3B, PRKCZ, CCT6A, ITPR2, ADAM10, DROSHA, RASGRF2, DDX3Y, MYBL2, CAV1, MYBBP1A, NUCB2, PRDX1, GPRC5A, ST3GAL2, RPL32, FGFR1, G3BP1, HELZ, SFPQ, ERVV-2, RPS15, BIN1, LRRFIP1, UHRF2, LAMA5, ABCC1, ADAMTS20, COL12A1, CYP11A1, EMP2, TCEAL4, ATP5F1B, FADS2, RHPN2, COL6A3, PRKDC, MUC15, TAGLN, GRAMD2A, ILF2, S100A16, CCT2, KPNB1, KHSRP, P4HA1, SLC44A2, EPCAM, HSPA9, RPL7A, ERVMER34-1, MRPL3, SFRP1, AKAP12, IGFBP4, RPL24, FREM2, FABP3, TRPV2, LDHB, LRP1, JPT1, CERCAM, RPL35, PDLIM2, RPL15, CALM2, LPP, FN1, KIAA1217, TGM2, PYGL, ATP11B, SDC1, AIF1L, NEURL1, TUBA1C, SOAT1, GRAMD2B, LIFR, NUCLEOLIN, FLT1, PXDN, RPL5, TIMP1, NOC2L, NPM1, CPOX, RPL6, CCT5, PLOD2, RPL29, MYL9, MAP1B, SLC7A4, DSP, TUBB4A, GJA1, HSPG2, C6orf132, LLGL2, RPS27A, MGLL, HNRNPF, SLC38A3, ARHGAP23, CD53, IVNS1ABP, SLC12A3, SPARC, TNFRSF1B, SLC2A3, RPL19, RPSA, RPL35A, ALPG, CDKN1C, DLC1, LGALS3, COL1A1, RPS4Y1, MAP4, PRPS1, UQCRH, MMP3, RPS7, TCP1, ASPM, MGST3, PTPRF, SALL4, AFAP1

Column: pbio.3000187.s015.xlsx-co_vs_u_DEGs-Unnamed_0
Caption: genes were significantly down-regulated in co-day 7 cells (Wilcox test, adjusted p < 0.05; **S6 Table**)  Excel spreadsheet containing DEGs of co-day versus u-day trophoblast cells and GO analysis of differentially expressed genes.DEG, differentially expressed gene; GO, gene ontology.(XLSX)  Click here for additional data file
Genes (365): ELAVL1, ATN1, FDXR, DYNLL1, RPL29, PSMD3, TXNL4A, RPL39, S100A14, MCOLN1, HMGB1, SPG21, RPL23A, HNRNPA2B1, RPL19, HSPH1, CCND1, PRODH, PROM1, GNB4, RPS16, IQGAP2, EIF5B, IFRD1, RPL37A, GABRE, WEE1, CREB3L2, RPL38, AQP3, PSMD12, SUB1, ERP27, NCOR2, RPS15, RSRP1, HMGA1, EIF4EBP2, SLC7A8, SLC25A37, PPP1R2, ARL15, NFXL1, MGST1, RBX1, AFF4, SIVA1, ARL4C, LMNB2, HEBP2, TFRC, RPS2, COL4A2, ARPC5L, ASAH1, GJA1, RPS8, HSP90AB1, CNOT11, ATP5MC2, AFF1, CAPNS1, PAK4, H1-0, GPX4, SSB, RPS26, HNRNPH1, EIF4A2, MTPN, ITSN1, RC3H1, KRT7, B4GALT1, CCNL2, PAN3, ATP5MJ, H3C11, RPS19, RTRAF, SEPHS2, RPLP1, FSCN1, TUBB4A, ETNK1, RPL24, GUF1, AMD1, LAMA1, CAPN6, H3C1, APLP2, RPS3, ADAR, IDH1, TMEM33, SGPL1, YTHDF3, SEMA6A, CLPB, FOXK1, BROX, CTSA, FARSB, PPP2R1A, CLDN4, RPS25, PRDX6, TRIML2, CSF1R, CLIP1, TGFBR3, UBA52, ANP32A, SLIRP, RPS23, SEC61G, PSMA7, GRHL2, ST6GAL1, BEX3, PTMA, BBX, AKT1S1, TRMT61A, EIF5A, F2RL1, ISYNA1, SF3B6, RPL27, RPS14, TFCP2L1, RPS12, MYO6, UQCRH, SEM1, HAVCR1, MYL12B, ARPC3, SMARCA2, OST4, CXADR, RPL5, RPS20, PPIA, SSRP1, FRMD4B, AHCYL1, POMP, LIN28A, CAND1, RBM8A, TRPM6, TMEM258, COXFA4, TCEAL8, YTHDF2, CTNND1, RPSA, EGR1, SNRPE, NR2F6, RPL6, GAB2, MDM4, H2AC25, PELP1, ATP5F1E, RPLP2, ALPP, HSP90AA1, HDGF, GNG5, GATA6, RAB3B, ATP5MK, SELENOI, ATP6V0A4, SPTLC2, CLK1, SLC34A2, BTF3, SUPV3L1, RPS27A, MOB3B, RPL27A, HIC2, RPS15A, GHITM, NSA2, NXF1, SNRPD2, NHERF1, RPA3, RPL31, FOS, LPCAT3, SLC6A19, TMSB10, RPN2, CTSL, NRIP1, COA4, SUMO2, RAI14, MXRA8, SOD1, PFDN4, SH3GLB1, CNOT4, RPL36, ZNF574, H3-3A, TULP4, HNRNPM, RPS7, RPL23, RPL21, S100A6, RPS29, CD53, SLC38A2, RAB11FIP1, COX7B2, VGLL1, SRP14, PICALM, UQCRB, ETV3, CCDC141, DHCR7, RPL30, CARS2, ZNF460, PPP1R15A, RWDD1, FOLR1, H4C9, STRN3, SGMS1, OGDH, TOMM7, SRSF6, PAICS, TRMT112, NDUFV1, DAB2, PEG3, MCM6, KHSRP, NIPAL1, MRPS34, SALL4, COPZ1, SLC30A7, SRC, GADD45GIP1, JTB, RPL35A, FSTL1, PSAP, MDM2, PRMT6, SOAT1, NT5DC3, FABP3, DYSF, TET2, RPL14, SNRPG, H3C2, TOR1AIP2, RAN, CALM1, BCCIP, BRD8, CDK2AP2, GNB2, NDUFA1, RASGRP2, RPS21, H2AJ, MYC, CDK16, RPS13, PIP4K2A, EIF3D, RPL4, CA2, RPL7A, LSM3, ARHGAP18, INTS7, TPT1, NUTF2, SELENOW, GPX1, NAV1, RPL34, SRSF5, TRIP6, SYNPO, MCTS1, SNRPF, GLRX, EPN1, SBNO1, ATP1B3, MRPL52, ACAT2, CYB5A, H3C8, C1orf198, SRRM1, SNRPB2, RPL22, CTTN, KLHL21, CTH, ANPEP, CCNI, RPL35, CLIC1, ESRRB, CDC42, NOP10, LMNA, PKP3, RPL18, ZZZ3, MYL12A, SF3A1, UQCRQ, SPTSSA, SRI, RPS11, PTPRF, RPL32, S100A11, RPL37, C6orf62, CDC34, ENPEP, S100A16, PCBP1, PPFIBP2, HNRNPD, CSRP1, FAT2, POLR2F, PTGES, HSPE1, RALBP1, CD55, H1-2, USB1, RPL36AL, XAGE2, ZMYND11, ANLN, DHCR24, FYTTD1, ARF3, H4C6, NDUFB4

Column: pbio.3000187.s016.docx-0-Gene
Caption: by the ddCt method with GAPDH as endogenous controls. The primers were shown in **S7 Table**  Primers used for qRT-PCR.qRT-PCR, quantitative real-time PCR.(DOCX)  Click here for additional data file
Genes (11): TET3, TET1, TBX3, TET2, CGA, DNMT1, ERVV-1, GAPDH, ERVW-1, DPPA3, ERVV-2
